Paper: PMC9698873
Source: Rummagene, which extracts columns of genes from supplementary tables. Genes are given as human symbols even where the study used another organism, and not in the table's order.

Column: ijms-23-14236.nxml--Gene
Caption: I Master (Roche Diagnostics, Sigma-Aldrich, San Luis, CA, USA) and gene-specific primers shown in **Table 2**  Sequences of the primers used to analyze gene expressionCBSCTHHMOX1SOD-2IL-6IL-8HPRT
Genes (5): CBS, CTH, HMOX1, HPRT1, IL6
